Paper: PMC4987237
Source: Rummagene, which extracts columns of genes from supplementary tables. Genes are given as human symbols even where the study used another organism, and not in the table's order.

Column: v1.xml-Table_1-T-cell_molecules
Genes (8): ICOS, TNFRSF14, CTLA4, TNFRSF8, TNFRSF4, CD27, BTLA, CD28

Column: v1.xml-Table_1-Ligands_on_APCs
Genes (6): BTLA, ICOSLG, TNFRSF14, TNFSF4, CD70, TNFSF8
